Gene lists read by software from the paper's tables and supplementary files (Rummagene). Names were converted to human gene symbols, whatever the organism studied; row order is not kept.

Genes (5): RUNX2, NLRP3, TNFSF11, CTSK, TLR4
Column: 41522_2026_1033_MOESM1_ESM.pdf-5-Antibody

Paper: PMC13601572
